Paper: PMC10965919 (part 3 of 5)
Gene lists read by software from the paper's tables and supplementary files (Rummagene). Names were converted to human gene symbols, whatever the organism studied; row order is not kept.

Column: 41467_2024_46817_MOESM4_ESM.xlsx-4_UKB_MAGMA_genes-Unnamed_42
Genes (2318): MUCL3 ARL6IP4 PLEKHA7 HMGN1 BNIPL PGBD1 DDB2 LY6G5C NEIL2 CABCOCO1 ARID2 EIF2AK3 CYP21A2 LOXL2 CABP7 TLR9 PACC1 TLCD1 GABBR1 HLA-A DEPTOR CLN3 INO80E SOX5 TNRC6B ERCC8 CCDC34 SEMA3F HYAL3 ZAR1 ZBTB4 POM121L2 CENPK ADAM12 RPL37A TTC39A ANGPTL2 LRP11 IP6K1 SPSB3 BRWD1 JAG2 AFAP1 IRAG1 ZKSCAN3 AKIP1 PRR19 HIGD1C PRR13 CXXC5 XRCC3 SLC47A1 AMBRA1 SMIM19 PRKD3 ADAMTS8 EIF6 RFX4 ELP6 MSX1 HEY2 TLK2 IFRD2 EMC2 ZSCAN23 SNX2 TMIGD1 F2 CREB3L4 IER2 UBA5 WDPCP YY1AP1 MAGOH SNCAIP CEP112 DCST1 OR5V1 LAMB2 MVK ATP13A2 LIN37 PRKCZ NAA25 ADAMTS9 CBFA2T2 ZBTB16 ARHGAP31 ZKSCAN8 RAB2A TFR2 KBTBD4 IPO11 COG4 ENTREP3 PABPC4 DHDDS ZC3H6 ABT1 SF3B1 KLHL18 TPM1 DPEP1 SF3B4 EHMT2 NR2C1 LIMD2 YLPM1 TMED6 EIF4ENIF1 RERE GNRH1 SFTA2 CPNE7 CUTA MSH5 AFF1 CCDC171 LRRC17 PPP1R3B UBAP2 TSC2 PRR12 DNMT3A ZBTB6 ZNF165 MED8 FMNL2 PKM PRKAG2 ZNRF3 EBF1 CD68 FBXW12 LRRC71 PARPBP PGAP3 KDM7A AJUBA GDF6 SFRP4 VRK2 STAT6 MEF2C ASB16 LACTB2 CPT2 KIF1B IFT22 ASPHD1 UNC13D DCLK1 EIF2AK2 PLCG1 CSNK2B UST SPDYE3 APBB3 ANO1 TUT7 CFB UBA7 CUEDC2 FBXL17 TP53BP1 MCL1 ADD3 GDF5 DAG1 DOCK7 NFKBIL1 FOXN2 GON4L GOLPH3L ITGA9 USP37 CHCHD7 SLA SEZ6 VPS35L SOX10 CHCHD3 ST3GAL2 WBP1L TRIM37 NCKAP5 MMACHC ARF4 CYP20A1 PBX4 CYP27A1 FSD2 NOL12 EXT1 WDR6 ACAD11 H1-0 FTH1 MTMR2 DOCK9 NPAS3 TBKBP1 AGPAT1 THSD4 ASH1L TPX2 PASK CLCN2 LSM12 PRDM16 APOM PROCA1 HDAC9 SNX17 MYPOP SLC10A6 SBNO1 TUBB3 CIART OVOL1 NUAK1 MCRIP2 DNAH1 GNL1 ZNF446 TUBG1 EXOSC9 SHLD3 PKLR PGD ARMH4 H3C12 GFI1 FAM124B DRG1 CCDC163 GPATCH11 PPP1R16A DNAH7 ACTN4 GPX1 CTNND1 CHPT1 CEP57 SV2A HDLBP NOL4L TUFM CELF1 DEFB134 MFHAS1 ERC2 LSM4 BBS9 BICC1 TM6SF2 ATP5MK SCYL1 PHF12 WDR24 FLOT1 RND2 FKBPL RNFT1 CNTN2 DEFB121 SEC16A BAZ1B TSR1 ACBD4 BCL11B SMARCC1 LACTBL1 KIAA0825 CELSR1 GNAI2 GPER1 ATRIP RABEP2 ATP5MF-PTCD1 IDUA SZRD1 MAU2 CHD3 WFIKKN1 ZBTB37 TUBA1C SNAP91 POLR2F CADPS DSTYK LTBP3 ATF7 SLC11A2 TMEM196 VPS45 IQCJ CALD1 TBC1D10B PM20D1 SSBP4 SH3PXD2A SENP6 VAC14 PDE3A SLC39A12 GOSR1 WWC1 AP4M1 SPINK8 CRB1 PDPR RABGAP1L VAT1 TTC27 TRIP6 TMEM184B ZSWIM7 ACTR1B ERC1 RBM12 HAGHL TRPM3 LPAR1 GTF2H4 CHMP7 EYA4 LLGL1 NASP VWA5B2 UQCC1 PLEKHB1 FAM3C ZAP70 COX8A GSK3A NR2F1 GOSR2 C14orf93 JMJD7-PLA2G4B PPIL2 EFNA4 CORO1C CLEC18A DHODH DNM3 CGREF1 RBKS HECTD1 TRAIP ARHGEF15 XRN1 SHMT1 HHIP SUPT6H PGR GPR88 FBN2 DST DNAJB13 ZBTB10 LAMTOR4 CTDNEP1 MARK3 TESK2 ARPC5L DACH1 PDE7B ACYP1 NUFIP2 ARHGAP15 JAZF1 IBA57 CLIC1 H2BC15 EFNA5 ARMC10 GPBP1L1 CLDN23 OMG ZHX3 HSPA1A INO80 MAPRE2 CD19 KCNRG MON1A ZIC5 ZSCAN16 RPL35 SCAMP3 NEURL4 RAB26 DPH1 ARPC2 TP53INP2 SF3B3 PPP4R3B SETD1A ENO4 UGP2 BOLL ANAPC7 ZNF689 MC1R CSTPP1 PDE12 NUP210 KIFC1 BLK KAT5 MLH1 SDHB SLC38A6 IQCJ-SCHIP1 ENTR1 HAPLN4 RPS6KA1 NDUFB8 AP4S1 STRN3 ZMYND10 ELP1 MAL2 TMEM81 CDKN2C LAMC3 PPFIBP1 ERBB3 VMP1 PRDM5 PTK2 PLEKHM3 CILP2 POLR1F PDXDC1 USP38 BRAP RNASEH2C RHOC PLD1 SMIM24 LUZP1 HSPB6 STAU2 SLC50A1 TMEM263 VWA7 ALDH2 MICALL1 NF2 ATF7IP TFDP2 EPC1 CHRNB1 TAB2 PICALM TMUB2 CYB5D1 SART1 SPACDR FBXL13 GMPPB QPCTL CPEB1 DSCC1 RPP14 SPATA21 GPN3 RPP21 NFAT5 RPS6KC1 PIGF NEK8 SERPINC1 SETD2 NRP1 COASY MCTP1 GALR3 ARB2A RNH1 TCF23 PPP6C CNBD2 EPHA3 POU5F2 TTC28 CLK2 ZNF668 HAPLN1 MLH3 GLI3 WWOX AMT GPR155 MUSTN1 INA THAP9 NTN1 PCGF2 MCIDAS RAB29 RAB5B NOTCH4 GNB2 ARHGAP20 CERS2 NCOR1 RAPGEF2 LIMK2 BTNL2 VIL1 MAP1LC3A ADAMTS13 CDC42SE2 CAPN12 BAP1 FGD6 LY6G6F PSORS1C1 CACYBP MTMR11 MAPK7 ZFHX3 SUPT3H PNKD USP4 CCDC47 CCDC9 FZD3 FAIM DHX30 IL17RD APBB2 CHTF8 ZBTB12 TUBA1A MTF2 LYL1 ANKHD1 RAD9B MEPCE TOX3 CDC42EP3 MYRF GLYCTK NFS1 L3HYPDH GPNMB FIP1L1 PTGES3L AGAP5 DEFB136 FBXO34 FRMD4A PDZRN4 RIN3 SZT2 ERCC6L2 IRF2BP2 LRRC49 B3GALT4 TBX15 MRPS14 CEP120 COL4A2 ABRAXAS2 BHLHE22 CFAP36 NHSL1 ATOX1 AHCYL1 TRIM39-RPP21 SPPL2C GPX5 OTUD7B BCKDK DENND2B TFAP2B PRTG FAM53B SPRYD7 VEZT SLC2A4 ADAMTS19 MYO1B RAB6A PTBP1 HYI ROR2 FNIP1 ITGAV NUDT18 C16orf96 TMX2 NT5C2 H4C1 PSD HLA-F HBP1 GPX6 KPNB1 TRIM31 UBD ACTR1A SGIP1 PKD1 CSRNP1 SPRY2 SETBP1 TULP1 LST1 XKR9 CORO1A PROX2 PLCD4 MAPRE1 BLTP2 RTN4 ZBTB9 G3BP1 PAFAH1B3 UBTF SLIT2 PRUNE1 CAMK2G DVL3 ZSCAN31 AGBL5 BTN3A2 UFSP1 SSH2 FHL5 MAP3K1 RADIL LSMEM2 PLPP1 FANCL FOXH1 NCKIPSD SFMBT1 LRMDA CCHCR1 PITX1 STK17B ZNF268 NOC3L POLR1H ANXA9 ALX3 CDC20 SLC39A8 BNC2 HPGDS PLCL1 PHF20 SLC4A1 LYRM7 BORCS7 FNBP1L TBC1D10A BABAM2 MPL OCIAD1 NOSIP ICA1L DAP3 STX6 IHO1 ZIC4 NDST2 HSPA1L SLX4IP ZFTRAF1 RNF215 SGF29 GALNT12 EFS SLC41A1 CHSY1 FADS1 ARPC1A SCAI RSPO2 C1orf185 PVRIG TNFSF12-TNFSF13 RAMP2 SLC6A20 FOXD2 YPEL1 SLC39A13 ISCA1 H2BC5 BTN2A2 HLA-DRA ANGEL2 EFNA3 KCNK2 NBEAL2 PKD2 MPHOSPH9 DHX36 RAPSN ARFGEF2 NR1H3 ZP1 REM1 DVL2 SAXO2 ILF3 AFG2A EPO SREBF1 CRB2 HNRNPR ZNF891 TMEM145 ATG14 ABLIM1 TBC1D5 MICB FBXL7 DCDC1 ZFYVE21 MSL2 ARL3 TRIM8 OTUD4 SLC10A4 MTREX BAIAP2L2 ACVR2A SHBG EMILIN1 PLA2G6 ZNF436 ECM2 B9D1 HECTD4 MOG CHMP1A ZNF10 GOLGA4 WDR38 SUGP1 TNS1 MAST2 SPC25 MINDY1 AARS1 WDR12 LIMA1 VCL TXNDC5 GDE1 HSCB LRRC14 NCAPG TNXB UQCR10 ADAMTS6 VPS9D1 SLC20A2 TMED10 NPM1 COCH PICK1 FAM171B PSMC3 MUC1 SEMA4D HOMER2 TAPBP CKAP5 NUP37 ATP2A1 CLYBL STRN KLHDC8B DDAH1 ATXN2L DDN NFIC MARCKS PPP1R9B CSE1L PPP1CC DGKZ GRB10 CRACR2B AMIGO3 FES ANP32E FAM222B NOP58 AS3MT SP7 CARF TPM2 CDH11 EVI5 RREB1 CDK6 ZKSCAN5 NISCH CHEK2 DYNLRB1 SLC39A10 STIL PRRC2C FGFR1 RHOT2 SCAND1 DAAM2 IP6K2 ZFP36L2 TRAFD1 DCLK2 CLTC MED1 AGRN ARL17B RHOQ MYO15A TRIM32 BRSK2 ADAMTS18 SGTB WDR90 MEIS2 ARHGAP23 IGF1 JMY TCTA MAP1LC3B RHOA C1orf56 FAM187A FAM171A2 SLC35D1 CENPL RP1L1 EIF3E CHD7 TNKS MAP2K5 ZSCAN9 DNAJC1 ANHX MYL4 AAMP MMAB CPSF6 C2orf69 SIDT1 FTCDNL1 NYAP1 LIN7C MITF STX4 CIAO3 STX8 PXN HAS3 KIF9 SSBP3 USP1 SCRIB FAM216A PRSS12 GATA4 MICOS10 ATG7 GLRA1 TIE1 PHF2 FAM13A AARSD1 MFAP2 ERGIC3 DENND1A TAP2 GLMN PCSK6 C6orf15 IFT140 DPP4 ST3GAL6 STIMATE C20orf173 SLC35G6 IGFLR1 ARPC3 SFRP2 SEMA6C ADGRV1 SLC45A4 TBC1D9B FBXL19 FARSA RASSF1 PPP4C MMP24 EIF2B2 PSENEN EGFL8 KIFC2 BMP4 ENSA TTLL6 SHTN1 ALDOA SNF8 H4C5 PDE8A PTPN1 PTDSS2 PLXNB1 TESC CRAMP1 NEU1 ERMARD ZSWIM8 COA8 LRCH1 GIT1 PRPF3 BRD2 OSM MICA PARD3 WNT2B CLP1 CFDP1 NPEPPS LCORL SEMA6A MAPK8IP3 PHF1 NDEL1 FNIP2 PPP1R18 CTNNAL1 WNT8B HSPG2 FTSJ3 PRRG2 MRPL11 H2AC14 SFI1 MDM4 VPS4A C3orf18 TCP11 H4C3 PRAG1 AP5B1 SMIM15 FOSL1 CYP17A1 SPATS2L DCC PRKAG1 RASL11B CDC25A CACNA2D2 ELAVL4 TMEM101 LEF1 THBS1 SPON2 NDUFA12 ATP5MF ALAS1 CPED1 H4C8 DLC1 PRRC2A TUSC2 PISD MAPK3 ZNF322 GOLGA3 TRIM26 PDGFRA KLF3 FYN NF1 NPHP3 RPRD2 PDLIM4 LPIN3 KHDC4 RAPH1 NBR1 RNLS GAPVD1 HSPD1 MUC21 SPIRE2 AP3B2 EFTUD2 TCF25 FGFRL1 TMEM132A RAI1 ZNF786 GNA13 ZBTB26 SPATA33 IGF2BP1 BAG6 TNIK ATXN7L3 RAB13 PILRB ZSCAN21 JAG1 TBC1D22A CDK10 NBEAL1 PDLIM5 TRIM40 PRR30 LGR4 TFCP2 ELP4 ACYP2 KDM6B DAAM1 PSMD4 ZNF438 ARHGEF11 TSPAN19 POM121C MED19 SCFD2 PFDN1 RUNX2 SRCAP VAX1 MPIG6B ZFP36L1 C6orf136 PDGFB TOMM40 HLA-DQA2 THBS3 SIRT4 COQ8A DLG2 GBA2 TMCC2 YJEFN3 DACT1 ZNF646 ZNF184 MYO16 ARHGAP12 RABGAP1 ZFP57 LRP8 UBXN6 MYO6 RALGPS1 LY6G5B FURIN C1QTNF4 RBBP5 PLEKHM1 ALDH1A2 COL2A1 SKIC2 MTSS2 TRIM38 MEGF9 KIF21B CHD6 EEF1AKMT2 FLII SSR2 MAPKAPK5 DPYSL4 NICN1 FOXE3 AP3M1 ADAMTS3 BCL2L1 TRAPPC14 PLXND1 APOBR CTF1 KANSL1 ECM1 ANKHD1-EIF4EBP3 SLC6A4 POLR2B HMBS ID1 GIP RTEL1 ARNT ZNF48 MUC22 C1orf146 AGAP3 C17orf58 ERG SIX4 PPT2 FANK1 JARID2 PPFIA1 DENND1B TXNL4B SPAG17 STAG1 PHLDB1 MYH10 TRPS1 TMA7 ABHD6 ACTR10 WDR82 RSPH6A PROSER3 EIF4A1 POU5F1 ATP6V0A1 SLC22A4 NACC1 RPL27 KPNA2 HEXIM1 SLC35A4 TRAF4 WHR1 SOX7 WDR46 PMPCA GPANK1 CKB HSPA5 GAL3ST4 ERF PWWP2B ENPP2 PIP5K1B TMOD3 ALG3 CPEB4 FAM120A PCNX3 PACSIN3 EFCAB5 BICD2 SLC17A4 MYBPC3 GCAT PIK3CD KLHL27 ZNF655 HARBI1 FBN1 SNX32 TBC1D12 BCL11A EML6 MAP4 CAMTA1 RANGAP1 SPEM2 CSPG5 BCL7B CDKAL1 KLHL7 HLA-DRB1 EFCAB13 ABHD1 TNRC6A ZKSCAN4 XBP1 DDX42 APOE COX4I2 C8orf74 LMBR1L NDUFAF2 FADS2 XPR1 OSBPL2 BTN1A1 WWP2 CIC AGBL2 PAWR REEP5 ABI2 XRCC4 HLA-G SLC27A5 OVCA2 FAM186A ITIH1 PSMA3 DGKI HLA-DRB5 LIN28B EXOC6 RIT1 MTHFSD SIPA1 PCCA APOC1 CTSB CAMKV RBM39 CARMIL1 LGALS3 FAM76B TMEM273 PLEKHA6 ASTL MEIOC MICOS10-NBL1 PCDH7 FDFT1 OTX2 GREB1L SLC45A3 CHN2 PLEKHO1 SLC27A6 TRIM27 MYO18A IER3 ERVMER34-1 SUN1 CD151 SLC17A3 REST CSF2 CBX5 RNF123 STRADA FSIP1 TLE4 PDLIM1 IL34 LIN28A STAB1 DRAM1 ORC4 TNPO1 VEGFA FAM131A PCGF6 G6PC3 ABCE1 PBX2 TNS2 ZNF276 PUF60 RDH14 SOX6 TSSK6 PIK3IP1 BANF1 SPMIP2 GID4 ZKSCAN1 WIF1 ZNF462 TWF2 FBXL20 FAT3 ADK DCBLD2 PRSS16 ATF6B MPND MRPS21 SLC12A9 ADAMTSL3 GNAT1 LDLRAD4 ITGB5 VCAN HM13 KY SIX1 DLGAP5 C2 PRDM6 HBEGF LAMTOR2 SETDB1 KDM1A DLST NDUFS3 MDK MSRA EPCIP MFSD2B HMGA2 STON1 SPTBN1 PKDCC SPAG4 YPEL3 ZNF311 HELLS ROBO2 NR1D1 ATP5MC2 CYP26B1 KCTD13 FOXO3 FRYL LAMA5 EVI2B NCOA7 DOCK3 DOC2A DHX29 PCCB ZDHHC5 RPS18 SMARCD2 RPS6KL1 ABHD16A MIER1 PRR23A DGKB CDH1 TOP1 TEX46 LTA STK36 USP34 RASGEF1C ZNF605 HCN4 KCTD15 HLA-DMA VPS26B MTCH2 CYSTM1 PTCH1 FBXL16 FOXL1 GBF1 CCN1 PTPN21 GINM1 EHBP1L1 RPAP2 SELENOO C4orf36 MTX1 ZNF142 BAG5 ESPL1 ZNF526 SEMA3D SNRPC HPR P4HTM CCNC ACP2 CADM2 DARS2 ISYNA1 TMEM106A SLC16A10 WDR20 TBL2 PNMT CCDC175 CAVIN1 INHBE HLA-DQA1 ITGB3 SCAND3 DEFB119 MUS81 MAML2 CLDN7 ABHD17C HYAL1 ALX4 JMJD1C FIMP1 EPN2 FCHO2 HSPE1 SNRPD1 IER5 CEP250 NUCKS1 DDR1 PLCE1 ST7L SMARCAD1 H2BC13 TAF2 OR14J1 XKR6 FBXL15 SND1 CCDC117 SENP8 ATP6V1G2 QSOX2 DLG4 ABHD3 FANCA NUP210L SYT11 HORMAD2 TNFSF11 CTSK MAPRE3 SLC35G2 CALML6 EFNA1 DNAJC13 FER NDUFA13 RGP1 KMT2B RAB11FIP4 PRDM7 PLA2G1B DNAH12 SF3A1 CDC20B NIP7 STX1B EGFR FAM167A AMPD3 SYNGAP1 CHIC2 CSHL1 EP300 H3C3 H1-1 MKNK2 GNPTAB TUBA1B HP PTPMT1 COL14A1 WNT3A SLC44A4 PPCDC UBE2L3 DENND4B TET2 GRAMD2A TRIM10 RHPN2 CDC42BPA LAMC1 TRIM65 SENP3 PLEC MYL11 MSRB3 TAOK2 SALL1 EPHA4 VARS1 AIF1 KIF18B SDCCAG8 ACKR4 WNT5A PI4KA MAP4K4 MIER3 SLC25A37 CBX8 CASTOR1 MACROD2 ADRA2B BBS7 MSI2 BTBD18 TBX6 MLXIPL USP46 DDX19A MIB1 PTRH2 AGAP1 IGFBP7 GPC2 AKR1A1 NCOA6 IGSF9 TCF19 AUTS2 EDEM2 CMPK1 PROS1 MST1R PDHB PMFBP1 MAFF PLCH1 AZGP1 CAPZB SEPTIN1 LEMD3 NAV1 CPNE1 OLA1 TUBB C22orf23 ARID4A RETREG3 ANO2 JTB SOCS2 FGF17 SFXN2 CDCA2 PLEKHA1 PITPNM2 ELP5 ARFGAP2 FBXL22 TMEM52 MRPL33 EXOC4 TANC2 GPR135 TYW5 SNX24 NME6 SULT1A1 IL3 CAPZA1 PILRA CELF4 WARS2 PTPN13 PBRM1 FIBP KDM4B E2F1 DPYSL5 PADI2 PPP4R3A ZBTB32 SLC35F6 NCR3 UTP4 ZNF768 ERP29 KMT2D ARIH2 APCDD1 NEO1 H4C13 BSN ROMO1 HSD3B7 JADE2 ZNF398 KATNA1 MSH3 ZNF608 ACHE MTRFR TRIM23 SLC66A3 SNAP29 HEMK1 TAF5 VARS2 STPG2 GMNC ZNF789 RBM6 H2AC16 PARP6 CCDC88A HROB POU3F3 STRBP GLT8D1 TLN1 SETD9 H2BC12 ACADVL HDAC5 TMEM258 PNMA2 DDAH2 LEKR1 ANAPC10 COX14 FBXO42 ASTN2 TACC3 EIF2S2 EPS15 DMGDH NRM TG HLA-DQB2 TMEM219 NARS2 TRMT11 CRIM1 SENP1 VSTM4 MAST4 NAV3 TRIM39 CIMIP7 PTCD1 NFIX LRP4 CPSF4 MYT1 TAL1 NBL1 RBM26 ELOVL7 CRHR1 AKAP13 FAM110D ZBTB22 GAB2 SDF2 NEK9 TUBD1 POFUT4 DLX6 TMEM201 FBXO31 TMEM131 CFL1 EIF2B4 PYGB TSBP1 SEMA3A PLXNA2 NOB1 FARP2 IMPDH2 THADA SCGN ZBTB7A HLA-B RRAS2 EXOC6B SLC17A2 MR1 TRAF3IP2 ELOVL1 SPI1 RNF212 ANGPT2 MST1 TMBIM1 NOA1 FCF1 HSPE1-MOB4 AMZ1 HLA-DQB1 ABHD12 PSMC5 UROS MSI1 L3MBTL2 STAU1 AKT3 DNMT3B DRG2 COG5 PRSS53 SCAP NPRL2 CD46 SEPTIN11 GBA1 KLHL29 ANKS1A SATB2 NSRP1 STAT1 SYBU XPNPEP1 UBE2Z CAMK2N2 MAP3K12 SEC31B SLC26A6 ZNF3 SRA1 RBM5 SCUBE2 IGF2BP3 RELA PLEKHH3 SPATA7 HSD17B1 HNRNPH1 CRIPT TMEM106B BANK1 FEN1 CTNNB1 PIPOX BCAS3 CPD JAK1 ATP5MC1 PSORS1C2 GPR22 PAGR1 ARHGAP19 THNSL1 GATAD2A LYPD6B PHETA1 ANKFN1 DIP2B ANKRD11 CAPN2 KIAA1614 FADS3 SHF PATZ1 RPS26 TM9SF4 TSC22D2 CCDC88C SRR PPRC1 RELN FAM117B NFIA PIK3C2B CCDC43 NCAPD3 MOV10 ANKRD13B SHROOM3 THOC7 TOM1L2 EFEMP1 TMEM116 COQ10B TAF6 PLCD3 CCP110 PPIC TLCD3B H2AC6 CCDC12 ARHGEF12 DEFB124 GPATCH1 ZCWPW1 ZBTB20 FGFR3 DR1 CLEC16A NAV2 NUDT14 SLC4A9 MTMR9 NECAB3 BTN2A1 RTN1 RAD51B PLA2G3 SLC39A1 SLBP HVCN1 BICD1 BRD3 SULT1A2 ATP1B3 ZNF652 TMED5 ZNF423 ACSL6 FOXP2 MECOM SUFU DAPK1 ARHGAP27 ARHGEF26 QRICH1 STUB1 CYP2C18 RARB FAM107B FDPS ITIH4 PRSS8 FAF1 GRINA ENTPD6 BLTP3A STH PIP5K1A FRAT1 ILRUN CEP70 PTPRF ARHGEF2 ROBO1 ANGPT1 DYSF HCN3 KIF6 TMEM214 EML1 EPM2AIP1 UMPS DMWD ZNF564 MAP2 CDK2AP1 SYCE1L CD2BP2 TRMT2A DAB1 KHK UQCC5 CKAP4 ELL PID1 HTR1D MAPT CCR10 ATPAF2 PIK3R3 EFEMP2 GRN GABPB2 ATAT1 RPL6 NADK ZFP91 ABCB9 GNL3 ITCH SYT1 POLR2A AMHR2 BLMH SPCS1 BTN3A1 RNF39 BNIP3L LRRC24 DNAAF19 STIMATE-MUSTN1 EMILIN3 SRP19 PXK SMARCAL1 RASGRP3 NRIP3 TSC22D4 GLS WHAMM INS-IGF2 UBAP2L EMX2 CCND1 SLC5A5 GNA12 PDF CALCRL TLN2 CHAF1A BMPR2 PPP2R3A SLCO1A2 ATF1 PLA2G4B SPATA2L BTN3A3 REEP3 INPP5E MCM7 NMT1 PPP1R1B SPG7 TMEM165 SIRAL2 C16orf95 SRRT HNRNPK FZD9 PRRT1 GATAD2B TUBGCP4 CDHR4 ZIC1 FNBP4 RNF25 DRC3 PKHD1 OGFOD2 CDC42 KCNK7 SLC25A26 LTAP1 ARID1B PDGFC AKAP10 TLCD5 AGER H1-5 MGMT MPDU1 TRIM47 TFAP4 DHFR2 TP53BP2 DALRD3 TARS2 CDSN HLA-C RNF175 BAMBI KMT5A STAC3 HFE CCDC18 SEC24C WNT9A RPS6KB1 RNF5 MLX HIVEP2 ABCF2 KIF2A TTLL4 ATG16L2 CPLANE2 ERI1 TMEM161B HP1BP3 ABHD15 SP1 TNFRSF11B LEO1 ATAD2B ZSWIM6 CHADL MOB4 KDM4A GCKR KIF5B BMP1 SLC16A8 CENPW RNF185 PDSS2 WASHC3 NTAN1 RECQL4 PCMT1 CACFD1 MOB2 HERC1 WNT3 CELSR3 SOX9 MACF1 UBQLN4 SUOX FGF18 SOX15 ROCK2 CZIB SLMAP IGF2 TCF12 TAF11 MADD NRBF2 RILPL2 TANGO6 NLN KCTD3 RC3H1 SORBS1 ST3GAL3 ALPK1 PHACTR4 STN1 MAGI2 MTMR3 TMEM69 H3C11 ARF1 WNT4 RFTN2 ACTL6B NSF MAP3K11 GINS1 KDM2B GPSM3 NRP2 PAX6 EPHB1 FHIP1A PAPPA2 LATS1 SKIDA1 ADAMTSL4 CERS5 SH2B1 MINAR2 ACTL10 NR2F2 RIC8B SELENOH DDX6 EIF4G3 GOLGA1 NCKAP1 GIPR RALY SMG6 CPA3 GRAP APEH NFKB2 SLC25A33 MPPED2 ADAM11 MKX NT5DC2 EVI2A CA14 WDCP OR2B2 TAOK1 SH3GL1 APC IFI35 ZGRF1 SNTB2 LRRFIP2 KIAA1755 GJC1 TPM3 PAPPA ESYT3 SACK1C HEXIM2 ASCC2 MSTO1 PCBP2 SLC12A8 SLF1 FBXO46 PIGS ZNF589 CCDC71 NSUN3 BCL7C ABCG2 PINX1 RNF11 OR12D3 MYLK2 H1-6 MCPH1 KCTD9 YDJC ACAD10 CEP192 JKAMP MLLT10 PTPN11 UNK SH2B3 TEAD1 COPS4 ZSCAN12 DDX19B ANO9 LIN54 PSMD6 BRCA1 TNFSF13 SERPIND1 SBSPON DENND6A MICAL3 DBF4B USP19 ZC2HC1C DPYSL2 HIC1 SEMA3G ZNF425 LY6G6C ADAM15 SPECC1 CFAP141 C14orf39 ZEB2 FCSK TMEM167A CDH3 COL5A2 VKORC1 RC3H2 DEF8 C1orf54 CNNM2 MON1B NEK4 IL27 DEPDC1B CNTNAP1 TFPI TARBP2 CENPA ANKRD54 MCCD1 BPTF PLEKHG1 STRIP1 TCF7L2 DUSP15 TRMT1 RAD23B STAG3 GDPD3 PSMC3IP CSNK1G3 OR4B1 TRAPPC13 BCL2 FRZB TRMT61A PIGU HORMAD1 IGF1R SGSM2 MAPDA CCDC17 MTUS1 ECE2 TREX1 COLEC10 TRIOBP LHPP NUP160 HYAL2 TTLL5 TP53I13 NPIPB8 CTSS LARGE2 PRDX1 PTPN23 FOXP1 NINL CORO6 SPNS1 NOSTRIN CRTC2 SH3GL3 PTGES3L-AARSD1 INS SEC31A USP3 TRIM13 CCDC91 C3orf62 HEATR5B FBF1 LSM2 COL11A1 CD14 EIF4G1 TNFSF12 PPWD1 USP35 TMOD2 SLC68A1 CNOT9 NANP KLHL24 P4HA2 RPL5 CISD3 NFATC2IP ATXN2 C1QL1 PPP6R3 PHF10 MYO9A TMEM129 ZBED8L GIGYF1 KRTCAP2 MYO1H NUP43 OR5B12 TRIM46 ZNF140 CUX1 HIGD1B TCF4 SIX6 UFL1 DAXX KIAA0586 EIF3L MEGF8 DEDD2 CNPY4 DCAKD SLC25A20 ADD1 FXR2 DNAJC24 NELFE UBXN2A SLC22A5 TUBG2 WNK2 GH1 TCP11L2 ZNRD2 LGALS9B BMP6 FAM120B DMRT3 MLLT3 CHLSN C6orf47 PRKAR2A EIF2B5 INPP5A KIF3B ARL13B CD248 NCK1 CLOCK IL25 RAET1E SLC17A1 GFAP ESCO1 FOXS1 VPS29 GSDMB ZSCAN29 ATXN7 SMCR8 DDX39B DUSP8 PGPEP1 NAGLU NDFIP2 LRRIQ1 ARHGAP1 HIF1AN RAB3IL1 PHF23 BMP8A KLC1 SLC35G5 CHRM4 WDR75 ZMYND11 PARD3B COX6B1 OR2J2 COG8 KAT8 ASAP1 SPPL3 ALKBH5 MRPL32 SBF2 ZMAT5 AGBL4 FAM170B DHX32 CCDC157 GPT WNT16 JAM3 RABEPK NKAPL SEM1 HAX1 ATG13 CCDC51 SMAD3 FHOD3 KLHL20 PARP10 CHFR

Column: 41467_2024_46817_MOESM4_ESM.xlsx-6_ABCD_MAGMA_genes-Unnamed_1; 41467_2024_46817_MOESM4_ESM.xlsx-6_ABCD_MAGMA_genes-Unnamed_10
Genes (32): MAPT DNAJC13 ACAD11 TMEM69 DAAM1 PTCH1 VCAN SMIM15 PLEKHM1 ARL17B KLHL27 SPPL2C STH WNT3 CCDC17 RASL11B NSF GMNC KANSL1 ZIC1 ACKR4 STX6 NASP C16orf95 CENPW GPBP1L1 MAST2 CRHR1 EEF1AKMT2 ARHGAP27 PIK3R3 ZIC4

Column: 41467_2024_46817_MOESM4_ESM.xlsx-6_ABCD_MAGMA_genes-Unnamed_13; 41467_2024_46817_MOESM4_ESM.xlsx-6_ABCD_MAGMA_genes-Unnamed_22
Genes (15): GMNC DAAM1 CRHR1 PLEKHM1 ERVMER34-1 STH ARL17B NSF ARHGAP27 MAPT KANSL1 SPPL2C STX6 CENPW WNT3

Column: 41467_2024_46817_MOESM4_ESM.xlsx-8_Single-_cross-modality_genes-Data_8_Modality-specific_and_cross-modality_genome-wide_significant_genes_identified_through_MAGMA_in_UK_Biobank
Genes (1326): ATP6V0A1 ZSCAN29 WFIKKN1 FDFT1 ANP32E ITGA9 CGREF1 JKAMP RPS26 TCF7L2 OMG TRMT61A MUSTN1 KCTD3 MCPH1 WDR38 C6orf136 SPC25 MYT1 FBXL15 SOX15 TRIM39-RPP21 C1orf146 AP3B2 AKIP1 PFDN1 GOLGA4 RPS6KC1 BTN3A2 CD248 MAL2 SOX9 VRK2 LPAR1 MADD PICK1 EIF3E FES DMWD CFL1 BTN2A1 FARP2 TNKS PTPN13 EFCAB5 NUAK1 SUGP1 ZSCAN23 MCRIP2 SETBP1 CORO1C GLI3 APOE GPANK1 RALGPS1 VARS2 C8orf74 PTPMT1 ADAMTS9 DAP3 PCSK6 RABEPK DRG1 LRRC14 SPMIP2 PARD3 ANKS1A WHR1 MAML2 CD46 ZBED8L CASTOR1 UBTF C6orf47 NFKB2 PROX2 ITGAV RASGEF1C OVOL1 MSTO1 ZKSCAN8 ZNF165 DMRT3 NUP37 ERI1 LIN7C PKDCC PBX2 IGF2BP3 NCR3 DIP2B RPL6 GRAP PCCA ZNF446 SLC6A20 ASTN2 PLXNB1 RHOC IER3 EPN2 C2 DRAM1 GNAT1 FAM53B TMEM131 RAB11FIP4 HSPE1 NMT1 ZKSCAN3 MYO6 GIP CALCRL FOXP2 ENTPD6 THBS3 MUC1 ACBD4 LMBR1L LGR4 KLC1 RELA FOXE3 CD14 ADAMTS19 PLA2G6 HSPE1-MOB4 NCOA7 RAB29 ZFP57 AMPD3 ZIC4 APOBR ELP5 PLEKHH3 ISYNA1 ABCF2 NHSL1 IL17RD SMARCAD1 HROB STAB1 PDGFC PHLDB1 GBF1 DOC2A CCHCR1 SLC4A9 EIF4ENIF1 BTNL2 TNFSF12 ZNF589 DHODH PI4KA SLC44A4 TUBB3 MAFF PSMC3 BLTP3A MST1R KATNA1 NAV2 MST1 CERS5 PRKCZ FNIP1 CRTC2 ADGRV1 ATP1B3 NUCKS1 SPATA33 TAF5 FAM171B C22orf23 SLC6A4 BTN3A3 CIAO3 NSF ACTR1A BNIP3L TRIM10 ZFP36L2 VWA5B2 KIAA1614 ANGPT1 FGFRL1 RBM12 INS-IGF2 TTC39A ACTN4 SGTB MRPS14 BCL11A PAFAH1B3 PSORS1C2 ARHGAP20 BAG6 KIFC1 NPHP3 ACSL6 CCDC9 JMJD1C EFNA5 HNRNPH1 JAG1 POU3F3 STN1 GIT1 KIFC2 HECTD4 POM121L2 TRIM32 NCAPD3 RNF123 NDUFAF2 SLC22A4 SLC45A3 CDKAL1 CABP7 PTPN11 CCDC71 TLCD3B CYP20A1 MLH1 L3MBTL2 GNA12 CEP120 MEGF9 RNF5 DENND4B FBXO46 PNMA2 L3HYPDH AGAP1 NEK9 CDC42EP3 USP19 DPYSL5 GOSR1 TFAP4 IBA57 CKAP5 ADAMTSL3 FNBP4 TREX1 DNAH12 ZNRF3 TSBP1 MACF1 FOXH1 ZBTB4 AGPAT1 TM6SF2 LRCH1 SLC50A1 CENPW GPR135 PPP4C MSRB3 PRTG SFXN2 XKR9 MTMR9 DAPK1 ATP5MK ISCA1 NSUN3 SLC20A2 CIC SIPA1 FKBPL VSTM4 C3orf62 TMEM106B SPI1 ANKRD11 ANAPC10 ZKSCAN4 RNF185 MOG UBE2L3 CSF2 TNFSF13 MON1A SHTN1 ST3GAL2 KIF5B GNRH1 SFTA2 SMIM19 SNCAIP OR2J2 SLC4A1 CEP70 ALX4 SYBU LRRC17 C14orf93 HHIP UBA7 EFS HYI MAP3K11 HSPD1 FDPS RTN4 SERPIND1 DGKB FAM167A FSIP1 ARID1B SND1 FBXL16 ARHGAP1 PDGFB SLC45A4 STIMATE-MUSTN1 AKT3 VPS35L STX6 ASH1L UST DEF8 ZIC1 PRKAR2A ACYP1 PRR19 SPRY2 ZSCAN31 IMPDH2 PTPRF CPT2 ADAMTS18 WNT3 SPG7 SGF29 BOLL GLT8D1 ANKRD13B FNBP1L ZSWIM6 ARFGAP2 KMT2B PPFIA1 NPAS3 GNAI2 MC1R COQ8A CCDC91 PPP1R3B PROSER3 ALAS1 ZNF789 EFNA4-EFNA3 PITPNM2 ATOX1 TRIM38 GPX5 RABEP2 CPNE1 PYGB RAPSN SEPTIN9 QARS1 PLCG1 CCDC88C TUBA1A HCN3 HDAC5 TNXB TIE1 ZNF140 RNF11 TP53BP1 SEPTIN4 ARPC3 CORO1A DCLK2 GIGYF1 HLA-DQA1 LSMEM2 SOX7 TCF25 SH2B1 ANKRD54 C16orf95 JAM3 DCDC1 BBS9 LRRFIP2 TUBD1 TNIK C3orf18 NINL FBXO42 KHDC4 AP3M1 TNS1 ARHGAP12 LIMD2 NFIX ESYT3 ACTR1B SP1 GNB2 ARHGAP19 VWA7 PIK3CD PPP6C CCDC34 JAG2 MTMR3 ACKR4 NRM CAPZA1 FAF1 TRAIP HSPB6 PLEKHM1 ZFTRAF1 KIAA0825 CCDC157 TRIP6 JTB AS3MT PXN AGER H1-5 CFAP36 ABI2 ATP2A1 EXT1 FIP1L1 NUP160 DYSF SPATA2L SLC68A1 KLF3 CDH11 MEIOC ZNF276 PRPF3 KPNA2 CUTA FAM120A MTX1 TCF19 LDLRAD4 SZT2 CZIB SLC16A8 GPNMB THAP9 MSH5 WDR12 DSTYK THSD4 EDEM2 ZBTB32 MARK3 PTCH1 TUT7 SEPTIN11 NR2F1 TMBIM1 ZNF689 SUOX LSM2 DDAH1 TAOK1 LRP8 CLEC18A RBM5 SNX24 DNAJC1 SLMAP FLII MLLT3 DNMT3B LATS1 GON4L WDR6 RBM26 GPX6 SSH2 WNK2 CKAP4 TMIGD1 DALRD3 ARPC1A CHSY1 CACYBP CDHR4 AMT NSRP1 SEMA3A COL5A2 MTMR2 DAG1 MCIDAS CSNK2B DLC1 KHK ABHD15 FBXL19 PHETA1 POLR2F CCDC175 TBC1D9B GRINA ZNF3 ASB16 CLYBL FYN ITGB5 ATG7 MEPCE YPEL3 TOP1 NOC3L ELOVL7 LACTB2 MICALL1 TRIOBP EMILIN3 PHF2 PHF20 PAWR NUP210 MAP3K1 NPM1 TEAD1 INPP5A ARL13B FAIM PIP5K1A TRIM8 VAT1 SULT1A2 RAB13 SLC12A8 ADK RHOA FAM222B ANO2 TCF4 AKAP10 CLN3 WWP2 CHD6 JPT2 MAPDA SLX4IP PIP5K1B NT5C2 PATZ1 EFEMP2 CHCHD7 SCFD2 DHDDS ERBB3 FOXP1 ABCG2 FRZB CHCHD3 DLST HLA-B ORC4 SLC39A1 ZSWIM8 EIF4G3 YLPM1 TOMM40 HDAC9 ELL TCTA ZSCAN9 ZBTB20 HFE STUB1 GATAD2A STAG3 XKR6 P4HTM STRN3 MAPK3 EHBP1L1 AUTS2 SLC47A1 IP6K1 NF1 RBBP5 RBKS ZMAT5 MMACHC CYP26B1 SMIM24 TRAF4 MYO15A HEATR5B DPP4 AGBL5 PHF12 NDST2 PRDM5 NUP210L TMEM106A RPAP2 SIDT1 KLHL27 MR1 CCDC51 LAMB2 RPL37A TRIM23 G6PC3 PAPPA GRN CRHR1 ABCE1 SLC25A33 BABAM2 MSI1 PLCD3 THADA C16orf96 CNBD2 TARS2 GPT SLC35F6 MAU2 ERC2 MUCL3 HIVEP2 ZNF655 SZRD1 CPD LEKR1 ERCC8 EIF2B5 SORBS1 CORO6 TPM3 TMEM69 VMP1 FGD6 SPINK8 HMGA2 MYPOP DVL3 CTNNB1 CHADL MRPL33 PLA2G1B SPCS1 ABRAXAS2 PGBD1 HM13 EFNA1 SKIC2 ZNF652 ACADVL FTSJ3 EPHB1 FADS2 BHLHE22 PLCL1 NEU1 POLR1H TFPI GATA4 CD68 NASP STK36 SLC35G6 ELOVL1 CTSK HLA-DRA PIK3R3 SRCAP PLEC SFMBT1 ADD3 NYAP1 H1-0 LRP11 CRAMP1 ZEB2 WASHC3 PARD3B ERCC6L2 MLH3 CDK10 CARF MAP4K4 EFNA3 RNASEH2C CLP1 STAU2 KCNK7 ALKBH5 HEXIM2 UBQLN4 AFF1 PNMT LY6G6F NANP KDM7A SUN1 HLA-F TMCC2 TRIM13 RPRD2 ARB2A UBD KDM1A DHFR2 CLIC1 DPYSL2 FURIN ENO4 PKD2 CYP2C18 IL34 DBF4B TUFM BORCS7 ARPC5L ZNRD2 DMGDH LAMC3 ACTR10 MYRF B3GALT4 NACC1 HLA-DRB1 NR1H3 EVI2B C4orf36 AKR1A1 HIC1 ZNF184 KCNK2 TRAPPC13 POU5F1 SH3PXD2A FAT3 ABHD12 TMEM258 SYCE1L TNRC6B TRPM3 CRIM1 RPS6KL1 IP6K2 MFHAS1 ADAM12 TMEM132A TLN1 GCAT ADAMTS8 OR2B2 CHTF8 PIGF AMZ1 MSRA ARMH4 OCIAD1 COA8 KMT5A ICA1L PRR30 PARP10 ASCC2 BTN3A1 DEPDC1B RAPH1 C20orf173 ECM1 SEM1 WNT2B WBP1L STIMATE SOX5 RFX4 ROCK2 TCF12 RPS6KB1 TFAP2B DPH1 ACAD11 SLC39A10 RARB FEN1 RAB5B B9D1 PIK3IP1 STH FANCA VCL SLC35G5 SLF1 PPP1R18 AP4S1 CAMKV ENTREP3 TOM1L2 JMY ZBTB16 AAMP IL27 MLLT10 IGF1 AGBL2 ITIH4 CXXC5 UQCR10 PDSS2 NELFE MINAR2 CAMK2N2 ANO9 SULT1A1 CKB COX14 POLR1F LY6G6F-LY6G6D HAGHL CRACR2B ABHD1 DPEP1 WDR24 SREBF1 GAPVD1 ATF6B ARHGEF12 RNH1 PKD1 SMCR8 HLA-DQB2 IGF2BP1 STIL KLHL7 JAZF1 DAAM1 DEFB134 EGFL8 FAM124B MTRFR ABT1 DDR1 BTN1A1 CCDC17 EHMT2 ARMC10 TXNL4B RASGRP3 TG LAMA5 TOX3 FOXD2 SYT11 INO80 AIF1 CDC20B ABHD16A ARID2 HPGDS SRR PDLIM1 ITIH1 HP1BP3 CEP57 CLCN2 ENSA PM20D1 CREB3L4 XBP1 CUX1 KAT5 CPSF4 PPT2 QRICH1 UBXN2A APBB2 LPIN3 SH3GL3 EMILIN1 HDLBP WDR90 MEF2C MTCH2 KAT8 KIF18B PTK2 HORMAD2 PRRT1 RP1L1 ZNF438 DEFB136 PKLR EPHA3 UQCC5 BMP1 RAD51B NUP43 C6orf15 MPDU1 HEY2 CCDC117 LRRC24 MON1B NEK8 RUNX2 CTSB EGFR SPON2 PNKD CCN1 SPAG17 PINX1 SNF8 GDF5 NOTCH4 LIMK2 RHOT2 WARS2 GPX1 MYBPC3 VAX1 EML1 LST1 ATP5MF CYP21A2 ZCWPW1 TMEM201 MAGI2 PCMT1 IHO1 MPHOSPH9 GNL1 ZIC5 ARPC2 PILRB ST7L CD151 CCDC88A FXR2 SPPL2C TRIM27 PPP6R3 SLC17A3 GINM1 NEK4 CABCOCO1 ECE2 TMEM81 NEURL4 LLGL1 RFTN2 PLCD4 SART1 ATP6V1G2 ROBO2 DDX6 GPER1 ZKSCAN1 RABGAP1L KIAA1755 BICC1 NAA25 APOM FANCL P4HA2 ALDH1A2 MOV10 ANAPC7 TUSC2 WNT9A KIF1B EVI5 GJC1 ZSCAN12 GH1 HLA-DQA2 FADS1 CEP250 NBR1 SBSPON TRMT1 ARL6IP4 HLA-A BSN PPP4R3A NFS1 DDX19A SHBG TSC22D4 CNNM2 ZFP91 TRIM26 DEDD2 NT5DC2 NBEAL1 SBF2 BANF1 ZSCAN16 TRIM31 CCDC188 FRMD4A OTX2 TRMT2A BTN2A2 VARS1 ARL17B NCKAP1 CENPK EIF3L VCAN DDB2 XRCC3 CD19 HLA-DMA KIF6 CDC25A SEPTIN2 SPTBN1 KMT2D H2BC13 PRSS53 LUZP1 ZHX3 MICB PBRM1 RSPO2 YY1AP1 PCNX3 DOCK9 SUFU DNAJC13 CHRNB1 RAD9B SPIRE2 TMA7 AFAP1 SPPL3 CYSTM1 MAGOH PWWP2B BLK TMUB2 DNAJB13 TRIM46 RNLS PSORS1C1 PHF1 NEIL2 ZNF322 OTUD4 SOX10 GBA1 RIC8B RASL11B TNFSF11 HOMER2 STRN TANGO6 FAM76B SEZ6 NRIP3 TET2 SLC41A1 SLC27A6 PACC1 GDF6 PTDSS2 RIT1 BPTF GNA13 HVCN1 MSL2 EVI2A C17orf58 KBTBD4 MICA UBE2Z RBM6 MPL UFSP1 GPBP1L1 SSBP4 VAC14 FBXL22 ANGPTL2 NDUFS3 RRAS2 WNT4 PPIC MAPRE3 PVRIG BTBD18 SENP3 FGF17 UTP4 RND2 LIN37 VEZT USP4 PSMA3 NME6 DACT1 UBAP2L RIN3 ADAMTS3 ALDOA SPAG4 POLR2A TSR1 SMG6 TTLL5 PPWD1 RREB1 LAMC1 SF3B1 CIART PDE3A TEX46 STPG2 NOSTRIN LIMA1 ARHGEF15 ZNF142 SPDYE3 VEGFA H4C8 GMNC MFAP2 ATAD2B PILRA WHAMM KRTCAP2 ILRUN PRRC2C LCORL CEP112 MYL4 ERP29 MYO1B RILPL2 TUBB SLC39A13 AGAP3 TLCD5 SLC22A5 FBN2 FTCDNL1 TMED10 CACNA2D2 HBEGF CALD1 FBXW12 FAM13A STK17B GPSM3 NICN1 SBNO1 PRDM6 EIF2B2 EPM2AIP1 KANSL1 HAS3 ZNF564 PDLIM4 PGD TRAFD1 RNF25 SNX32 C1orf54 H2BC15 HLA-C RPP21 CDC42BPA SNRPD1 CDH1 ARIH2 POU5F2 SMIM15 SNAP29 ENPP2 CELF1 CTF1 ARHGAP27 VPS9D1 TUBA1B EIF6 SGSM2 TRPS1 ATAT1 LIN54 RAB3IL1 ANXA9 DDX39B ATG16L2 FAM117B GTF2H4 UQCC1 HLA-DQB1 STAG1 ZNF423 PARPBP CMPK1 FAM3C ATF1 SCAMP3 ATRIP IRF2BP2 EP300 ATF7IP RNF175 SKIDA1 ATXN2L CYB5D1 TNFSF12-TNFSF13 PCCB GATAD2B KLHDC8B SCAI C1orf185 PXK RNF212 RAB26 BAIAP2L2 GNL3 QPCTL CSTPP1 CLK2 PPP1R9B TMEM184B SFRP2 SLC25A20 SHLD3 EEF1AKMT2 BMP6 SF3A1 PDLIM5 ATP5MC1 SNRPC FANK1 OR12D3 OGFOD2 SENP6 PROS1 PTGES3L THBS1 SIX4 PLD1 SNX2 HEMK1 TFDP2 NTN1 TP53I13 ARHGEF2 COG8 CYP17A1 ACVR2A MAST2 PTCD1 CDKN2C MOB4 RPS18 ESCO1 BMP4 RNFT1 CDK2AP1 POFUT4 CSHL1 OSBPL2 NF2 NUFIP2 TRIM39 PPP1R16A CDC20 DAAM2 TPM2 ARID4A EIF2B4 HERC1 ADAM15 ATP13A2 KCNRG MED8 RECQL4 CDH3 UMPS TMEM273 HELLS BRCA1 DVL2 NAV3 IRAG1 PADI2 SDHB MAPT TBX6 GINS1 HEXIM1 NOL4L ZNF605 CIMIP7 TMEM214 FNIP2 MAPK7 FAM170B SEMA3F WDR75 FLOT1 GABPB2 CNPY4 VPS29 FBXO31 FOSL1 FOXO3 ZC2HC1C APEH PRRC2A SUPT3H

Column: 41467_2024_46817_MOESM4_ESM.xlsx-8_Single-_cross-modality_genes-Unnamed_2
Genes (555): ANKRD36C DCC AZGP1 CBFA2T2 KLHL29 ASAP1 FADS3 CAMTA1 DLG4 DLK2 WDR46 ZDHHC5 CSRNP1 PLEKHB1 CHD7 PDXDC1 BICD1 KDM4B CYP27A1 HRK PHC2 BMPR2 NPRL2 MCM7 ZBTB6 HSD3B7 TNPO1 IQCJ TLCD1 MYH10 PRDM16 KTN1 VPS4A SLC2A4 PTBP1 CLDN7 LAMC2 GOLGA1 TBC1D5 PIK3C2A SNAP91 TAP2 SHROOM3 LYPD6B LSM12 NOSIP UGP2 ZNF436 PSENEN AP4M1 SLC60A2 RPS13 DHX30 MOV10L1 UBAP2 SELENOO ZFHX4 RPP14 TSC22D2 PAX7 MIER1 SMARCC1 PLEKHM3 SLC26A6 WWC1 STON1 YPEL1 NCKAP5 MYO9B CEP192 ZNF425 WIF1 CHD3 MCTP1 ANKRD42 COPB1 MED1 ASXL1 CTNND1 PSMA1 KIF2A CPSF6 RSBN1L STON1-GTF2A1L MAPK11 ZNF574 TSSK6 ZNF646 USP37 MEIS2 ALPK1 TMOD3 SLC75A1 USP3 ROR2 PLXND1 PSMC5 DDX42 UMAD1 STRADA BRSK2 INA CNOT9 ZBTB26 PRSS12 CELSR3 DUSP15 NUCB2 DNAJC24 VIL1 TRAPPC14 NPIPB8 CLOCK INPP5E KIAA2012 RUNX1T1 APCDD1 FBXL20 PLXNA2 SEPTIN1 GDPD3 LY6G5B TMED6 PDGFRA LYRM7 EIF2AK3 NRBF2 BCL11B BCL2L1 FAM171A2 IER5 MYO16 NFKBIL1 NAV1 ZNF48 MIXL1 KIF3B DDAH2 RHOQ SF3B3 KCTD13 FAM107B CELSR1 LRRC71 PAIP1 ZNF668 PTPN21 CTDNEP1 ASTL ARHGEF11 TMEM129 TAF6 THOC7 ARHGAP33 CDK6 C8orf82 SCAP PAM IGF1R SMARCD2 PRSS8 WNT8B SETD2 RABGAP1 TP53BP2 ARF1 CCNC XRN1 HSPA5 CD2BP2 PTPN1 UROS SLC66A3 MDM4 RC3H2 SGIP1 DEFB121 YJEFN3 USP34 CFAP141 CALML6 TRAF3IP2 UBE2G1 CDSN WDR55 EPHA4 C1QTNF4 LIN28A BANK1 SCHIP1 GPR88 TMOD2 COCH TRABD SEC24C LEO1 MAPK1IP1L GPC2 TMEM101 ERVMER34-1 PDPR PSMD14 ID1 MUC22 GDE1 TMEM161B TANC2 ANKHD1-EIF4EBP3 CNTN2 GLCCI1 MOB2 IPO11 TMEM219 TLE4 ELAVL4 SEMA6A SLBP DLGAP5 SLA ANKHD1 ZBTB46 PANX2 DIMT1 SETD1A WDR1 LY6G5C RAPGEF2 EMX1 LAMTOR4 IL25 RAD23B ZNF398 TACC3 SLC39A8 MPND DEFB119 PDZRN4 FIMP1 CAMK2G ROBO1 CDC42 NBEAL2 HARS2 NCOR1 TLK2 DENND1A MSH3 HSPA1A SEC31B NIP7 SPNS1 PRR12 MKX NDEL1 NADK ZGRF1 SCAPER TM9SF4 LTA PROCA1 TMEM52 TTLL4 CCDC47 DOCK7 DAB1 NDRG1 CA14 SENP1 MUC21 LARP7 DGKI PLEKHA7 SNAPC4 SEC31A EML6 SALL1 STX1B MYLK2 FCSK MSX2 NEO1 PMFBP1 OLA1 HAPLN4 LGALS9B PXMP4 MYL11 AARS1 CHPT1 NDUFA2 CRIPT GAL3ST4 CFB EIF4EBP3 SACK1C GPR137B ZNF786 SRA1 SUPT6H PMPCA EFCAB8 KLHL18 EMC2 NR2F2 PLEKHA1 TMT1A NMNAT2 KIAA0586 ASPHD1 COPS4 EXOSC9 CPNE7 ATG14 REEP5 SORL1 NLN MED19 BCKDK JARID2 HYAL2 MAP1LC3B ANK3 PHF23 FBXL7 MIER3 SATB2 NECAB3 AGBL4 PCGF6 ATXN7 NFATC2IP RHPN2 SSBP3 GPR22 CADPS HSPG2 KIF21B FBXL17 RABAC1 GTSE1 ENTR1 FBXW8 HECTD1 EXOC4 HLA-DRB5 COG4 TMX2 CILP2 MRPL32 NCK1 MAP2 TRMU MFSD2B COMMD7 FAM120B DENND6A NCAM1 NDUFA13 NUDT14 ST3GAL3 HAX1 TBC1D10B ZSWIM7 PDE3B AGRN UBXN6 IER2 INAVA ATP5MF-PTCD1 CCDC77 APBB3 MAST4 CDC42SE2 NRP1 SPATA7 PGPEP1 MCCD1 FUT9 SEMA4D PRDX1 RGP1 TESC PPFIBP1 ILDR2 ABHD6 SLC35G2 COQ10B PAX6 BCL7C GRB10 TASOR LEMD3 CAPN2 TESK2 BBS7 XPR1 IGFLR1 DLL1 GPATCH1 LGALS3 DHX32 CRB2 PAPPA2 WLS CRB1 SNTB2 NTAN1 CCDC66 GALNT12 PID1 CSPG5 ANGPTL1 IGSF9 HSPA1L SLC4A10 CHPF2 CHMP7 PCDH7 BLMH CCDC12 VKORC1 STX4 DEFB124 NRP2 MRPL11 PLS1 GBA2 GFI1 ACYP2 NFIA HTR1D ARHGAP35 ZNF608 HCN4 TMEM165 PDHB TAOK2 INO80E PRRG2 LHPP RAB2A FAM186A DBNDD1 ADD1 CHIC2 SRP19 STRBP OVCA2 SDCCAG8 REEP3 POLR3B WDCP MICOS10 PPIL4 B4GALT5 FZD3 FOXS1 HBP1 KBTBD2 CPEB4 RORA CCP110 RAB6A POGK FCHO2 LSM4 LY6G6C ZSCAN21 SLC35D1 DLG2 JADE2 MPIG6B MITF SH3GL1 ARHGAP31 GPAT2 TAPBP SLIT2 LRRC41 COL2A1 PTPN23 SHMT1 FBXL13 TPX2 CCDC90B MMP24 KDM2B CHAF1A LTAP1 KIF9 SPATA21 USP1 ERO1B NCKIPSD REM1 EIF4A1 PPIL2 ACKR3 ZKSCAN5 TTLL6 USP46 WNT3A PRODH2 ELP6 SLC16A10 CBX8 DDX19B TPM1 PDF DAXX COX4I2 SMARCAL1 APC EFCAB6 ZNF771 NFAT5 SPECC1 KIF20B SPACDR FRYL LYL1 FARSA GNPTAB EMX2 DUSP8 ZBTB22 RNF39 DPYSL4 CCND1 COX6B1 COG5 SEC16A PHF10 EML5 MAP4 BDNF SMG7 FGF18 FGFR3 CDK12 CUEDC2 RAD54L CLDN23 GPATCH11 HIF1AN RAB34 HNRNPR NDUFB8 FBXO34 MAPRE1 RAET1E PRICKLE2 PSMD6 CELF4 TNRC6A
